Paper: PMC8807443
Source: Rummagene, which extracts columns of genes from supplementary tables. Genes are given as human symbols even where the study used another organism, and not in the table's order.

Column: 439_2021_2412_MOESM1_ESM.xlsx-upregulated-Gene_name
Caption: Supplementary file1 (XLSX 41 KB)
Genes (79): A2M, AARS1, ACSS3, APEX1, ATP2A2, ATP9A, C5orf63, CACNG7, CAD, CLDN11, CLGN, COL3A1, CUL7, DACT1, DHCR7, EIF3CL, ENO3, ENPEP, ENPP2, FLT1, GART, GCH1, GCNA, GGT5, GNL1, GRIK2, GUCY1A2, GULP1, H6PD, HEMK1, HIC1, HOXB8, ISOC1, JCHAIN, KCNA6, KRT8, LMBR1L, LPIN1, LXN, MANBA, MAP3K20, MDK, MILR1, MOCOS, MYH3, NID1, NLE1, NOB1, NRP1, P2RX4, PABPC1L, PC, POSTN, PPP1R12B, PPP1R18, PUS10, RELN, RNF207, SALL4, SCN9A, SLC44A1, SLC7A14, SLC7A8, SORCS2, SREBF2, ST6GALNAC3, SUSD2, TAP2, TCF7L1, TPGS1, TRIM26, TXN, URB1, YES1, ZNF239, ZNF516, ZNF618, ZNF77, ZNF853

Column: 439_2021_2412_MOESM1_ESM.xlsx-downregulated-Gene_name
Caption: Supplementary file1 (XLSX 41 KB)
Genes (119): ABI3BP, ACTC1, ADRA2A, ANKRD1, APCDD1, AQP1, ATL3, ATP1B1, BIRC2, BMERB1, BPNT2, BTN2A1, C1orf162, C5orf15, CADM1, CAPN7, CCDC134, CCDC82, CCND1, CHRAC1, CKB, CLTB, COL8A1, COQ10B, CPA4, CPT1C, CYB5R3, CYS1, CYTH3, DHCR24, DST, DUSP4, ECM1, EDN1, EFNB2, EHD1, EML1, ERLEC1, FEZ2, FGF1, FLYWCH2, FNDC10, FST, GALNT15, GFM2, GLTP, GPR68, HECW2, HFE, HLA-A, ID2, IER5, IL7R, JCAD, KANK2, LDLRAP1, LOC389831, LRRC3, LUM, MAF, MARCHF4, MCU, MED21, MFAP5, MRPS6, MXD4, NIPAL3, NOG, NTF3, OAS2, OLFML1, OSBPL3, PAG1, PBX3, PCBP3, PLCB4, PLXNB3, PROSER2, PRSS23, PTGER4, RIPK4, RNF157, RNF182, RRAS, RTL8C, SALL1, SBDS, SELENOW, SEMA3C, SEMA3F, SENP2, SEPTIN7, SERPINB2, SGCB, SHISAL1, SIPA1L2, SLC25A43, SLC5A3, SLC9D1, SLFN12, SPCS3, SPTLC3, SREK1IP1, SRPRA, STK17B, SUSD5, TAFA5, TBC1D19, TBX5, TMEM123, TMEM230, TNFAIP1, TNFRSF21, TRPS1, UBA6, VAMP2, WDR47, ZNF185, ZNF880
